Source: Rummagene, which extracts columns of genes from supplementary tables. Genes are given as human symbols even where the study used another organism, and not in the table's order.

Genes (5): CD8A, PTPRC, CD4, NCAM1, CD19
Column: Table_1.docx-0-Table_S1_Lists_of_antiboies_used_for_immune_phenotype_analysis_of_PBMCs

Paper: PMC11033411
